Source: Rummagene, which extracts columns of genes from supplementary tables. Genes are given as human symbols even where the study used another organism, and not in the table's order.

Genes (22): C4A, CD82, CNOT11, POLR3E, POLR3H, POLR3G, SUPT20H, BBS9, C5, C7, CKLF, C2, C12orf57, MIEN1, PLAC8, POLR3F, C3, NUCLEOLIN, TBL1XR1, C6, CDK5RAP1, C9
Column: main.nxml--Designator
Caption: C1C2C3C4C5C6C7C8C9C10C11C12C13C14C15C16C17C18C19C20C21C22C23C24C25C26C27C28C29C30C31C32C33C34C35C36C37C38C39C40C41C42

Paper: PMC9041256
